Paper: PMC9273469
Gene lists read by software from the paper's tables and supplementary files (Rummagene). Names were converted to human gene symbols, whatever the organism studied; row order is not kept.

Column: ACP2022-9042380.nxml--Gene_symbol; ACP2022-9042380.nxml--Unnamed_0
Caption: (Figure 8 and Figure S1). The primer sequences of hub genes were shown in **Table 4**  The primer sequences of hub genesSYT1PRKG1SLC6A4PTPRNBSNSLC2A4
Genes (6): PTPRN, SLC6A4, SYT1, PRKG1, SLC2A4, BSN
